Paper: PMC12256573
Gene lists read by software from the paper's tables and supplementary files (Rummagene). Names were converted to human gene symbols, whatever the organism studied; row order is not kept.

Column: PSP4-14-1273-s001.docx-0-Enzyme_Transporters
Genes (6): CYP2C9, AADAC, CYP3A4, CYP2C8, CYP1A2, SLCO1B1
